Paper: PMC11032109
Gene lists read by software from the paper's tables and supplementary files (Rummagene). Names were converted to human gene symbols, whatever the organism studied; row order is not kept.

Column: JEM_20231704_TableS2.docx-0-Gene
Genes (5): GON4L KCNN3 CD274 IFI16 ABCA4

Column: JEM_20231704_TableS3.xlsx-TableS3_GeneList_AllKnownIEI-SYMBOL
Genes (458): TLR8 CXCR4 RELB UNC93B1 IKZF2 HAVCR2 GFI1 MAPK8 NLRC4 TNFSF12 SGPL1 CFH LAT BRCA1 IL2RA GATA2 IL12B CD46 ATAD3A SH3KBP1 DOCK2 COPA ATM IFNGR1 TMC8 GATA1 POLD2 CFTR CSF2RB SMARCAL1 SKIC3 CD3D HELLS TYK2 RAB27A C1R HPS6 BCL10 TRAF3 CD3E ADA LIG1 RAG1 C1QC LCP2 PNP NOS2 RAD51 CFP ADA2 CARMIL2 GUCY2C BLM MASP2 PIK3CG WDR1 IL23R STAT3 FAAP24 G6PC3 SRP72 IL10RA CFB ADAR FPR1 SKIC2 KDM6A MSH6 REL FANCI STAT1 PSMB9 PMS2 IFNAR1 FASLG IRF7 DEF6 CFHR3 HPS1 TREX1 RELA ICOSLG NCKAP1L TAP1 SLC35C1 FANCB BCL11B TLR7 SAMD9 SAMHD1 FANCF CR2 CFHR2 RTEL1 RHOG POMP ZNFX1 AICDA TGFBR2 CARD11 TTC7A MAN2B2 LRBA TPP2 ELANE IL7R SH2D1A CASP8 STING1 C2orf69 NFE2L2 PAX1 CEBPE SLC37A4 CTSC CFHR4 CTPS1 TNFRSF9 FANCE FANCL PI4KA NPC1 IKBKB LIG4 ELF4 CTLA4 C6 AP3B1 TAPBP SPPL2A ICOS SLX4 CARD9 SEMA3E IL17RA CD79B IL21R USB1 CORO1A FOXN1 TCN2 CFHR1 MEFV TMC6 STAT5B TINF2 ACD TCIRG1 ISG15 IRF4 FCHO1 CLCN7 SRP54 TP53 RFWD3 TNFSF13 F12 TNFRSF1A RIPK1 RBCK1 GINS1 C1QA HYOU1 IL2RB MRTFA ITK NSMCE3 CSF3R FNIP1 DKC1 CYBC1 CD247 TCF3 ATG4A PSMB8 RASGRP1 RAC2 UNG CTC1 WAS STXBP2 SPI1 PRKCD DOCK8 MVK EXTL3 NCOR2 IRAK4 NHEJ1 TRNT1 MCM10 CYBB LSM11 C5 CHUK EFL1 KMT2A RAG2 IFIH1 NFKB2 SLC7A7 CIB1 STIM1 CFHR5 TFRC CFD WRAP53 SH3BP2 SMARCD2 MCM4 NFKB1 IL1RN CD3G DNAJC21 PGM3 WIPF1 IL17F SLCO2A1 SLC39A7 TGFBR1 IKBKG C8B IL12RB2 ADAM17 MECOM FANCD2 CD70 DNASE1L3 RNF31 JAGN1 DCLRE1B NOP10 POLR3A BTK MAD2L2 VPS13B FCN3 STX11 LPIN2 POLE2 NBN VPS45 FANCA TERT NBAS RHOH RFXANK POLE TBK1 C3 RFXAP IFNAR2 SAMD9L TET2 RNASEH2B AGR2 ERCC4 NLRP3 SYK SERPING1 RAD51C FADD TLR3 TRAF3IP2 NOD2 FAS PIK3CD IGLL1 IRAK1 CFI ACTB NCF1 ITGB2 EPG5 BRCA2 TGFB1 TNFRSF13B IRF3 DBR1 COPG1 RPSA INO80 PLEKHM1 TNFAIP3 CYBA POLA1 PARN RORC OAS1 C2 APOL1 ACP5 C8A PTEN MSN PRIM1 CD19 ITCH TNFRSF13C IL12RB1 TIRAP COL7A1 ARHGEF1 CD28 FANCM ITPKB CDC42 RFX5 IL17RC G6PD IL36RN NLRP12 LAMTOR2 C9 SLC46A1 C8G IL6ST CD27 IL10 RNASEH2C CARD14 HPS4 C4A POU2AF1 FANCG MYSM1 SP110 MAP1LC3B2 MTHFD1 PTPRC LCK NFKBIA FOXP3 CD40LG PSMG2 NHP2 HTRA2 TICAM1 IL2RG NCF4 TBX1 CSF2RA FANCC PLCG2 PSENEN TAP2 BRIP1 SPINK5 XRCC2 SASH3 C1QB TNFRSF11A DIAPH1 RNF168 MOGS CXCR2 PEPD ZNF341 CTNNBL1 B2M DNMT3B USP18 ALPI BLOC1S6 CD59 CD81 CD79A CDCA7 XIAP C7 OSTM1 POLD1 CD40 PRF1 IL6R LYST PALB2 SOCS1 POLR3F STXBP3 STN1 STAT2 IRF8 FERMT1 ARPC1B SEC61A1 MYO5B JAK3 TRIM22 IFNG HAX1 IRF9 RNASEH2A AK2 RANBP2 PSTPIP1 SLC29A3 BLNK BACH2 MPEG1 MYD88 NFAT5 C1S PIK3R1 CD8A IKZF3 CHD7 STK4 DNASE2 IL10RB ATP6AP1 C4B CD55 DCLRE1C IRF2BP2 POLR3C PLG AP3D1 IL21 SBDS UNC13D FERMT3 ORAI1 MAP3K14 CRACR2A KMT2D TNFRSF4 NCSTN CCBE1 RECQL4 NCF2 FCGR3A TBX21 CASP10 UBE2T AIRE IL18BP MAGT1 SNX10 THBD ZBTB24 IFNGR2 JAK1 FAT4 TOP2B PRKDC AP1S3 PDCD1 IKZF1 CIITA TNFSF11 ZAP70 NLRP1 ERCC6L2 CLPB HCK OTULIN MALT1

Column: JEM_20231704_TableS4.docx-0-Gene
Genes (6): RAG1 SKIC3 C5 FANCI CFHR5 HPS4

Column: JEM_20231704_TableS7.xlsx-Fig7C-Unnamed_2
Genes (301): GNA11 SIGLEC5 ADAMTS1 PRSS21 CYTL1 NANS RPS14 CD14 ANXA5 CXCL10 TRIM69 CCDC74A PEX11G GAREM2 VNN1 CYP2F1 C2 LRRC3 AICDA JHY SACK1F RPS15A HLA-DRB1 ZNF682 CRIP1 C1QA SPAG17 FAU SEMA3F B3GNT5 TPPP CYP1B1 PTMA BHLHE41 RPL13 SPRY1 SLC2A14 ANKRD34A ADAMDEC1 FUT4 HAS1 STK31 TMEM176A KRT72 RASD1 COTL1 IL21 TNFSF10 RPS8 HLA-DPB1 OR4D9 MAFA MT2A GCNT1 F12 SERPINI1 APOL4 VWA3B LMNB1 ETV1 GCNT4 CAGE1 RPL18A C1orf74 PMP22 AKAP12 TOX2 VIM C5AR1 ITGAX TNFRSF21 IFI44L CX3CL1 EPSTI1 P2RY13 TWIST2 SERP2 RORB FOSB TMEM176B HELB CCDC102A IRF8 S100P RPL10A AREG GBP4 FZD4 BICD1 RPS16 RPL21 PMAIP1 IFI27L2 CST3 RPS23 ATAD3C TXN EPGN VASH1 CLDN5 LY6E PTGES ATXN7L2 PSMD10 RPL19 ASRGL1 CACNA1G RTL5 PSME1 INPP5E OSM ZNF597 FCAR CPAMD8 TRIM22 IL7R TMTC1 PARP14 IFITM3 ULBP1 ATP1B1 CD93 CD28 MOGAT1 CDH20 GAS2L3 MT1E IFIT2 AKR1C1 THBD RPL9 GRN GXYLT1 RPL30 TXNIP PABPC1 MACC1 PLCB1 MDK CDKN3 ACTG1 HMGN2 PHOSPHO2 RAD17 SNAI1 ZNF469 SYNM MYOF RPL18 RAC3 LEMD3 NTRK1 PSAP OLR1 SLC11A1 ISG15 DMKN TNFAIP3 HES1 IFITM1 PAG1 ZNF98 SYCE1 PSME2 DOCK3 VIPR2 SERPING1 ZC3HAV1 KCNQ4 PROSER2 SLC25A17 PODXL SH3TC2 EREG IL10 COL9A3 TAP1 S100A12 SERPINA1 ESR1 RNF43 RPS27A FCER1G TOP2A KLRB1 ID2 SH2B2 DOK3 TM4SF1 SOCS1 ROCK2 CPVL CD74 ZNF43 ANKDD1A STAB1 FOS GSC SLC71A2 PSENEN APOL3 FFAR3 ANKRD22 CMAS UBE2L6 B2M NRXN2 RPLP2 PHF7 STIL RPL3 IFI6 LSR ADGRG3 RNF152 AVEN CLU CADM1 STMN1 TYMP HLA-DQA2 FCN1 PCSK1N SOX4 RPL10 SVIL XCL1 JUP CD3D PPP1R14B TMSB10 S100A9 ZNF155 PLK2 LIF AIF1 HLA-DRA IFI27 MYCBPAP MAP6D1 MAFB AASS HPDL ATP6V1E2 ACOX1 C1QB LAP3 SPTBN4 S100A8 AQP9 HLA-DQA1 DDX18 ZNF470 ADGRA2 PARP9 COL26A1 MT1H ZNF205 TPT1 RPL32 POU5F1 DHRS11 ANPEP FAM107B FKBP1A RPS3A ZNF556 HBEGF ACTB BTG1 HLA-DPA1 RBP7 ITGB2 ADAMTSL4 GAL3ST4 IRF4 RPL7A IL32 EEF1A1 ITGA1 THBS1 RASIP1 RPS3 ZFP36L2 CRTC3 HAPLN3 DOC2B RPS27 COL1A1 DENND2C NTN4 G0S2 CCDC184 ERRFI1 ARSJ CSTB RPS6KL1 CASS4 RNASE2 VCAN GLI3

Column: JEM_20231704_TableS7.xlsx-Fig7E-DEGs_as_defined_by_log2FC_2_DEGs_in_common_to_PD1-_and_PDL1-deficient_patients_are_selected_Shown_are_log2FC_values
Genes (2182): GK SPDYE5 ZNF652 VIL1 SLC25A2 BAIAP2 ZSCAN9 PDZD2 IL10 JAKMIP1 TSPAN13 GMPPA YJU2 EFCC1 KIF27 UCP3 PPIL6 CASZ1 SYNPO2 ZNF79 NRG2 COL8A1 KRTAP16-1 ANKS6 GPANK1 FSD2 ZNF169 PLIN5 SLC2A12 MAJIN PRR16 VIPR2 TPH2 FAF1 TUBG1 GRM6 CPTP ALDH1L1 MRO TIMD4 AQP11 SLC16A3 ARHGAP31 TGM1 ZNF555 LRFN1 LMCD1 PAQR6 DDIAS CHDH WDR62 METTL27 THBD TM4SF19 IQUB AKR1C1 ZNF442 MSC NCR1 NTN4 HELLS OXTR LAMP3 PTPRH NIM1K SMAD3 CLIC2 MOB3B SNX32 AFG2B NR2E3 GLA GALR3 AJAP1 CYP1B1 SLC12A5 VASN NLGN3 TAS2R31 CDC42BPB TVP23A PELI3 ARNT2 CLIP3 ZFP82 ZNF718 INAFM2 GABPB2 HVCN1 TRPC5 ABCC3 SULT1A3 CYP4F3 CAPS2 CCR9 IL6 ZBTB45 ASPG CCDC122 IZUMO2 C8G SNTA1 TRIP10 TIMP2 ODAPH F2RL1 FHL3 TLE2 ZNF205 CDHR2 DAGLA PHOSPHO2 MISP3 SERHL2 ACOT4 TRPV1 MYO6 ZDHHC11 MANSC1 CCDC134 GPR22 GRIK1 RNF223 GLRA3 SULT1B1 RBMS2 ZBED2 PLXNA1 FAHD2B STARD10 AASS TWIST2 TMEM186 MBIP LARP4B SLC27A2 LARGE2 KCNJ9 ATP1B1 FBXO5 ZC3H12D DRC10 PHF13 MUCL3 FMO5 CCDC180 ST3GAL2 TP53TG5 SLAMF1 MIOX PRR11 ZNF785 FHAD1 IFT88 TBCEL NBEA RHCE TACC3 ICAM4 RBPMS TOX2 MT1E PLEKHG4B LRRC27 SLC5A5 COL1A1 FGF7 TTC9B LNP1 NR3C2 RHOV TIAM1 SLFNL1 BLMH ZBED3 KDF1 PPP2R2B CD109 CFB FN1 C11orf98 ZC3H11D PRR29 IL19 MYO1E PROSER2 IFI27L1 CFAP184 LIPE USP9Y SCD5 TECTA HSD11B1L CCR3 SEMA6A TMEM272 NCAPG GJB6 ANXA8 CCDC184 RAD51 PPP1R9A TRPM2 SOX6 KLF5 POLR3C GINM1 TYRO3 PDE7B CPS1 SEMA3B TRIM69 FMO4 PRSS8 RTKN2 CUL7 BEND5 GJA3 SMTN TMEM176A CBX1 PTGR1 INHBB TAS2R50 ABCA6 RRAGD C4BPA NDN CDH13 C10orf95 SH3TC2 IFITM3 ACVR1C SLC27A1 SAFB ITPRIPL1 SETD9 TOMM20L MAP3K19 TFR2 COL7A1 PSPN SACK1D DLG3 ARHGEF12 SLX1B OLR1 DCUN1D2 TMEM177 SPATA7 FBXO33 TCF7L1 CYP2C8 SLC22A13 TREM1 BACH2 CA2 ASIP TMCO6 GPSM1 ASB2 RHBDL1 TBC1D30 ZNF606 MCU VWA5A SAMD15 LDLR EML5 NKAPL PPM1E HAPLN4 DOCK11 KIF5A DNASE1L2 KIR3DL2 SH3YL1 LRRC42 ADM2 MRE11 LRRC69 SLC15A3 LNX1 ZC3H11A CLDN18 GBP7 CTH FBXW9 SLC6A4 NETO1 PDGFC NOMO1 POU3F3 SCAMP3 TAS2R13 PDP2 TMEM185A ARL4A CTSL BYSL TNFSF8 PLEKHN1 KLHL32 TP53INP1 ADCY2 RAB27B NUP62CL GSG1 POU2F3 DISP3 DNM3 EPS8L1 ZNF766 TLR3 RASL11A TAL1 RAB22A CCL20 BACE1 FAM229B ZNF670 PYGM CCDC15 GNMT RNF26 PRIMPOL INF2 SIX3 SVOP BRICD5 PKD2L2 LRRC37A COL5A2 CYP4F11 SMOX ELF3 CSRP1 MMACHC PP2D1 DLGAP5 CKB ZNF461 GPR151 COL18A1 LAMC3 S100Z SHCBP1 SLC41A1 C19orf44 ETV1 COPZ2 NANP RNF217 TRPV3 MINPP1 EREG HOXB4 BORA OR7A17 CEP57L1 DPYSL4 CD80 IL3RA ERVW-1 PEX11G GMPR NPL FRY SLC6A8 KLHDC9 DOCK5 CDC42BPG CCDC149 FAM50B TRIP6 CHAC1 ZNF365 TMEM225B SPEF2 MAPK13 SLC5A3 PROCA1 RGMB RETREG3 ZNF697 SLC25A10 KIAA0232 AMIGO1 SH2D1A MSS51 MT1M RP1L1 LRRC2 PRICKLE4 DLST GOLGA6L4 RAPH1 TMEM53 DNAJC12 TMEM237 TULP2 GALNT16 EGR1 IFIT1 NAGS PREX2 PARD6G HOXB5 ARHGEF40 SCNN1D TTC34 FKBP9 CBLN3 CNTN2 CTPS2 PLGLB1 HNRNPA1L2 PCBP3 CDH20 CIART MAP6D1 GPR146 BCAS1 ALG10 SPMAP1 SWSAP1 CDH26 CCDC198 PTK6 PVRIG FANCC RASD1 ACTN2 TOMM40L C1QTNF3 SLC15A2 ELAVL3 NEFH FADS2 NPAS3 CARD10 ILDR2 C1orf74 RHOU CEP112 SIGLEC12 PLAGL1 PRG4 MST1 SMURF2 KCNK4 FGD6 SCN3B PPP2R3A PAX8 SGSH SLC4A8 KISS1R ZNF853 KCMF1 SYT2 ARHGEF33 SH2D1B SMIM3 SYCP3 HDAC4 P3H2 TMEM269 EFNA3 OR4D9 CAPN5 MINDY4 CHRNG ENPP5 CLN6 TPRG1 SZT2 CNOT12 KCND3 ATP5MGL IRGM PTPRCAP MAPK8IP1 CD200 MYH10 LIMA1 GPR52 GSC GABRD CD248 BRMS1L MMRN1 SPINK1 KATNAL1 TRIM24 RIMS2 CPEB3 SEC14L2 WDR93 SLC22A17 GPLD1 ZNF77 ZBTB8A ZNF726 ZNF532 SHISA8 LRP5 ZFAT HS3ST1 TK1 KCNQ1 NHLRC1 GJC3 CXorf65 CDK5 PPL USP44 TEC TMEM45B BRDT MTMR11 KRT72 STAT6 TONSL TOP6BL ZNF763 TDRD12 PLA2G2C XKRX SNX2 CHD1 TSPAN33 ZGRF1 BMP7 B3GNT8 ZNF704 PIF1 IFNL1 CD84 HUNK TAS2R4 SCD THAP9 ZSCAN31 MTUS1 LPGAT1 MEX3A ZNF177 AOC3 TCEANC TAL2 CYP46A1 MFAP3L TMEM250 CEP131 NAALADL2 ADGRF3 SFT2D2 DET1 XKR9 CEP126 SLC29A3 SIGLEC10 CAMSAP3 VANGL1 SMYD5 LTBP2 ST18 ATCAY MCTP2 ABLIM2 FANCL DTX3 CDH4 ZNF500 OSCAR GGACT TGFBR3L MEF2C MPPED2 KRT86 LY6G5C DPAGT1 CHST10 CNTNAP1 XRCC3 ZC3H12C ECT2 SDC2 ZDHHC23 ADAMTS8 ZNF625 LY6G6C CRYGS HMCN2 VNN1 NPIPA5 NOSTRIN TNFRSF4 MYH11 FBLIM1 TLN2 ZNF525 GSDMA ETNK2 PLEKHH1 KIFC1 CENPE SOX13 MFAP4 CCL5 ADM5 NBPF3 PLLP MYPOP EFHB CLEC4E TCOF1 ATG101 DCAF4L1 OR2T29 MAST1 MCF2L2 GOLGA5 SLC4A10 MAD1L1 LAMA1 FRS3 PLA2G2D MAPK12 ANKDD1A HASPIN EFCAB3 NDRG2 IL4I1 KIF23 CFAP45 MACC1 ADCK5 TCF4 ADAM20 LIN52 TOR3A NEBL IFT70A ADAMTS6 EIF2AK3 MAP1A DCST2 PSMA8 ZNF444 UNC13C ANPEP SPINT2 SLC2A3 OPRD1 TPST1 MYBL1 LOXL1 ZNF66 SLC49A3 FZD8 ESPN ZNF223 MDK HPDL MFSD2B SERP2 C5AR2 PRSS21 QPCTL CD209 PRSS27 RGMA FAT2 MRPL46 DOCK4 ADAMTS5 COL1A2 B4GALNT3 ZNF624 LINGO2 ABHD6 CRISPLD2 TPM2 FOXB1 CACNA1I FAM234B TTC7B TIGD7 RBFOX3 TATDN3 ATF3 CHADL TNFRSF18 POPDC2 HSF4 GPAT3 SELENBP1 HEY1 ACVR2B C18orf54 TMEM40 TPBGL ZNF337 GOLGA8N EMX2 CERS3 PCDHGA10 GNAL CNTLN SLC20A1 LIMS2 SOWAHD SKOR1 ARHGAP6 TMEM82 AR ABCG8 VSIG10 DNAH11 STIL ADCK1 PLXNA2 EPB41L3 LRRC56 CIPC CCNI2 KIAA0930 ASTL KLHL17 ZSWIM4 MAN1C1 FAM184A CXCL9 MTERF2 SPATA20 HCN3 ALDH4A1 MYO10 HBQ1 RNF32 LIPN NRG4 TRIM2 UCN KCNAB1 CYSLTR2 RHPN1 EPHB4 FLT1 TMPRSS5 CSF2RA MGP ZC3H12B GAL3ST4 PLCB1 ZNF155 MAEL OR56B1 PDLIM1 C6orf132 EGR2 SH2D5 ANGPTL6 IL11 APBA2 S100P RNF208 TNFRSF25 FCAR KCNC4 PTGR2 ASPM PNPLA7 ASAP3 MZT1 NT5DC3 LAIR2 MYZAP LIF FGF22 C1orf116 NLRP10 C3orf80 DNAH14 TSPAN2 ZC2HC1A ZNF618 C12orf42 AXDND1 PPOX GAREM2 BAIAP3 LYSMD1 WDR76 LRFN4 CHN1 PRR23A COL9A1 MC1R IL5 PANX2 AMDHD2 ZNF320 USP54 EVPL LTV1 DCAF8L2 MAPT TUSC1 NEK11 ADGRG2 SLC9B1 TMEM121 ARHGEF10L STX3 HOXA1 SLC5A4 ADAMTSL4 CRAT CARD14 WDR17 TRH VWA7 OVGP1 NBPF10 ZNF341 RBM46 LHX3 FAAH FBXO6 GLI1 CRYBB2 FBLN7 CHRNA10 GSDMB KIAA0825 SLC60A1 FLOT2 XKR6 ROM1 APOBEC3B ZNF165 CCL22 NEO1 C16orf95 MORN4 NRSN2 TEX9 NPAS1 TMC5 ZNF501 PAFAH2 VWCE EDARADD ZNF512B NUDT6 ZNF747 PRR33 TFAP4 KRABD1 DCDC1 LYPD2 ZNF385C LRRC26 S100A5 POLN B3GAT1 LEFTY1 HOMEZ S100B TTC23 SORBS2 RNF152 TEX12 ZNF575 MCF2L SLC35G3 NT5C1B FAM228A TEAD3 PGBD5 OSBP2 ZNF491 TMEM121B DMD HYAL2 KREMEN1 IFI27 CCDC78 SOX4 SNTG2 LSMEM2 FKBP7 PLEK2 BCL9 SRR LOXL4 ARL10 C10orf143 GVQW3 GLIPR1L1 AMN1 INTS6 NPHP1 FILIP1 FSD1L P2RY13 ZNF233 FOXJ1 CIB2 CSF1 ZNRF1 VWA3B RBM28 ARHGEF15 NRIP3 GALNT14 SDAD1 ZNF768 RASIP1 TLR10 GPR156 IGSF6 STK33 PROSER3 DMTN ELOVL6 FREM3 PABPC1L LRRC63 ENDOU CCDC126 KIF2C MCF2 CLMB SLC6A20 PIWIL2 FBLN5 LHFPL5 TNFSF4 OLFML3 PLEKHG4 RELL2 PF4V1 CATSPERD AIFM1 MKRN3 PCSK1N RHAG RAB6B HABP4 EPHA2 PIGR TUBA8 CYB5R5 TSGA13 KIF18B ZNF385A HRK FILIP1L ANKDD1B KCNJ15 MINDY1 ST6GALNAC1 SACK1F ITGA3 OR5AU1 GPR101 C2CD2L NRN1L ZNF862 ZNF7 P2RY14 ZNF391 LAYN KIAA2012 TCAP MOCOS MDGA1 RSPH4A PLEKHA8 SRRM4 PROZ TNXB CCNJ GLT1D1 CCDC81 SLC25A20 TMEM39B PLTP CHRNB1 ABHD1 SMIM24 SYT15 KCTD3 CACNA2D2 RGS11 MMP21 RASGEF1B CAVIN4 DSP BCLAF3 C16orf96 DHDH CDKL5 SLC24A5 XCL1 PRRG4 HTR6 CNN3 ECT2L ZNF888 PRR22 ABTB2 DNAH7 DRD4 SPATA6L SIGLEC5 NEURL2 CSF3R SPON1 SPDEF AVIL TEX14 TMEM220 TRIM46 PLEKHH3 IL33R HIPK4 LMNTD1 PTPN3 OR2L2 TET1 NCAPH PEX12 ANK3 SIRT4 ICAM2 CCDC154 LMTK1 AOC1 ZNF613 TREX2 ALS2CL NRCAM GPR27 HES1 AEBP1 SLIT1 CD5L PPM1H MTRF1 NFAM1 EPAS1 HP NEIL3 OR2M4 PROX2 MMP28 GALNT8 TRIP13 GPNMB SPDYE3 NOX1 GFPT2 PABPN1L MEGF6 KRABD3 ZNF584 CSNK2A3 C10orf53 CXCR5 BMP1 RGS17 DPY19L1 SCT LRRC1 PKIB GSTA4 RASGRP3 DGKZ IL18R1 FUZ ABHD17C GP1BB AKAP6 KRT17 PARD3B HHAT CEP19 SAXO5 SOX7 DFFB ZSWIM9 DCBLD2 UNC5B NRBP2 PLPP1 RYR1 FAXDC2 GLO1 ATAD3C TMPPE GANC IL7 SHROOM4 WNK3 IGIP CALCB KNDC1 TM9SF2 PLEKHG1 NR1D1 DLG5 TCEAL2 CAB39L SYN1 PTK2 CLEC18A IL20RB GSDME ASF1B SLC8A1 ERCC2 MARVELD2 TMCC3 FBXO48 BTBD18 DTX4 EFEMP2 ZNF843 TRIM47 ANGPTL1 LLGL1 SPATA22 ARHGAP11B ZMAT1 PDE8A PHF7 C2orf15 CELF4 CDH1 CPAMD8 RASSF4 CADM1 LRRC25 FSCN1 SIK1 SCN11A ASMT TMIGD2 CLSPN PGA3 SLC25A29 NCS1 ACE PLEKHD1 GPHRB FGD4 PLCD4 NINJ2 ZMAT4 DAGLB MYO16 IL5RA SLC14A2 HK2 GALNS ZNF629 MANEAL DRC4 SPINT1 CACNB4 DNAH6 PRKCG CCBE1 KLLN AGAP4 SLC35G5 E2F1 FGFR1 SLC45A1 PDGFB ZSCAN32 MYL9 NUTM2D TPX2 TNFRSF17 ARSJ ITGA10 EPGN MGAT5B TBKBP1 LMTK3 TNK1 RNFT2 AMER2 ENC1 PRDM11 CFHR2 TRAPPC8 NT5E TBX6 GATM PKD1L1 TNS2 DGCR6 DDX25 KALRN CD300A GPR61 SYTL3 RASAL2 ZMYND12 C19orf38 FBXL16 PDLIM3 KLB HIC1 ULBP3 TGFB3 SVEP1 KCTD16 RDH16 MKS1 ZNF467 COL9A3 AICDA SLC1A7 KCNN3 WDR47 DUSP2 SV2A SERPINH1 ZNF157 ZC2HC1C MYO3B POLR2J2 DKK3 CDAN1 LRP12 ZHX3 CEP72 NEB USP40 PNPO SLC25A41 SPSB1 TMEM191C DTX3L CCDC39 CD40 LCN2 TBC1D10B CENPU ALKAL2 ANGPTL4 ST6GALNAC3 ANKRD55 GPR173 JAK2 EDN3 TP53I11 IL12A FOS ZNF99 LPAR6 GAS6 NXN ABCB11 SNX33 ZNF154 RHOD EBF4 LRRC4 TSHZ3 AP4M1 TAC3 REEP6 TAS2R43 SLC40A1 PRSS35 SOCS6 TRPC3 KCNN1 ZNF814 SRCIN1 PAK3 CYTL1 MS4A4E PPT2 STOML1 HPCAL4 CPHXL MTCP1 VIPR1 SPATA25 DHRS13 KLRC2 GPR19 RNASE6 MMP15 AMER1 CACNB2 SEMA3A APOA1 NR2F2 CLHC1 KIAA1614 PODN KANSL1L SELP KL IGFALS CDC23 PLBD2 TTYH3 ZNF703 ALKBH6 MAF PAICS SLC2A14 HLCS ZKSCAN2 GTSE1 DOCK3 ALG12 ZNF713 DOK4 UPK2 RSPH14 TRIQK CBLL1 SLC41A2 UGT8 AXIN2 GCNT4 ZNF683 FBXL19 MUC12 RNF170 ENO3 KBTBD8 DONSON ALDOB LRRC3 TNFAIP2 SHPK TPPP SLC19A3 NRXN2 TBX3 SYNE4 NSD2 IFNLR1 PTGDS ROBO3 CCDC74A GCK CFAP44 HOMER2 MACROD2 AGBL2 CD93 RNF121 ZFYVE1 GPX8 TINAGL1 ESPL1 WNT7B FAIM LARGE1 ZNF620 SYT5 EIF5AL1 OTUB2 SAP25 PPME1 ZNF343 TECPR2 FPR1 ATP8A2 FAM47E FBXL14 JAG1 TMCC2 SRGAP3 LURAP1 PGM5 HDLBP NRTN CCR5 CLDN7 PDC BTN2A2 HEATR9 ADM ALKBH1 CBLB CDC42EP2 RORB PROB1 KIF13A GIPR RRH TNFRSF9 MITF NPIPB15 MS4A7 MAPK11 RAPGEF5 NKD1 NEK10 MAGI3 MNS1 BIRC3 OR51M1 ARHGAP33 PAWR BRIP1 RAD54B MMRN2 SYCP2L DCLRE1A TMEM255A SEMA5A SIAH1 GFI1B CD22 ELANE CPA5 EEF2KMT FGF13 MTCL2 TSEN2 TNS3 TGM4 GYS1 CIMAP3 ARL14 TUBB MESP1 RIMKLA PXT1 TTLL4 NPIPB11 CNTN4 PNMT PJVK BLCAP ANKRD65 MVB12B FTCDNL1 AQP9 CYTH3 LRRC32 SIPA1L2 TIGD2 CCDC138 CSGALNACT1 SYDE2 SIX5 ART4 PRRT1 SULT1C2 PCP2 ANKRD34A TLR4 AIPL1 C20orf96 NT5DC2 AKR1C2 WNT11 FAM24B WWTR1 KRT1 KIR2DL4 COQ6 ZNF416 C3orf18 KCNC1 LRRC61 MPZ RAVER2 ASB9 TCP11L1 C15orf62 TTC24 GLS2 ACVR1 SFMBT1 C7orf57 TKFC CMTM1 MPIG6B DNASE1L1 CLDN19 FIRRM CDH7 DOCK9 SOX8 SEC61A2 KCNMB4 CDKL3 ACP6 GP9 SLC24A1 POU6F1 P3H3 TWSG1 FMN1 MSMP UBXN10 MYRF SPEG AEN PHLDB1 EPB41L4A ELMO3 RFESD HLA-DQA2 ZNF534 FRMD7 PTPN20 SLC6A13 DAPK2 DLC1 TMEM176B SPRY3 HECW1 SPATA12 C19orf47 ANKRD35 LDHC PRAG1 IGFBP3 HAMP NAF1 PHLDB2 ARRDC4 ITGB5 PLA2G4C DPCD CHRND MILR1 ZFPM1 ZBTB32 ZNF492 SLC18A1 SLC23A3 DTL PEG10 HPGD DNAJC18 MPP2 FZD4 GPM6B SLCO2B1 ZNF614 TEX29 SNAI1 MATN1 TTC23L MYOM3 HIP1 PTGDR2 PEX5L ANKRD42 GATA6 KLHL10 STK36 SYNGR1 S100A12 NAV1 CYB5D1 HEMK2 HILPDA LRRC49 ENKUR NAP1L3 SCUBE2 CD8B REEP2 OR2T10 COLGALT2 SPATA24 EFCAB13 PUSL1 UNC5CL NCEH1 CHST14 FAM131A GALR2 ARHGEF19 MYO5B ATL1 C1QTNF12 RUSC1 FCER1G SP6 PLEKHH2 TUBA1A SOX15 FAM124B PLA2G1B NOD2 ZNF396 PLCE1 PCDHGB6 NXPE3 NLGN2 MROH6 LILRB1 PLEKHS1 NTPCR SMIM36 DYRK3 PRRT2 TMEM170B NFE2L3 C11orf91 DRAXIN ACTR3C PPP3CC CLINT1 TRIM72 PRDM4 CENPF G6PD SH3D19 NWD1 CD99L2 FKBP14 RCCD1 PSEN2 L3MBTL4 CSMD2 NECTIN2 DLG4 DEPDC1 JAKMIP3 FRMPD3 C20orf204 DNMBP PRELID3B OR10H5 PTPRK AGAP2 INCENP VSIG8 PFKFB2 PTPN14 PMP22 TNFRSF11A SYNGR3 IRAK3 FGF23 DRICH1 IL1R2 CMBL CCL4L2 LRGUK NLRP6 PRUNE1 TTN SNURF JADE3 USP39 IQGAP3 TINCR PRPF19 AKAP3 SH2B2 CLCC1 NHSL1 ACY1 MT3 DNAH9 PDE12 ECHDC3 ZBTB12 RTL5 TENM2 IL34 CHRM5 RFC5 IDH1 RGS9 TTYH2 GNG4 KBTBD11 DDR1 TJP3 GOLGA6L9 PPFIA3 NPIPB2 TNNT3 COL20A1 ZNF470 KLHL6 OR2A25 CRACR2B AARS2 TAS1R1 WDR87 PCSK6 ZNF433 RAB38 TANC1 ANKRD53 CETP SYNM IGF2BP3 FAM227A EFCAB12 PODXL2 GH1 CCDC136 DNAJB5 DNAH17 YY2 ACBD7 ICAM5 B3GALT1 HSPA13 AURKA C22orf23 HSPA4L ADRA2B SOBP CYBRD1 AXL ALPK2 ABHD15 TMEM81 FZD9 SCML1 PIK3C2A CCRL2 PAQR4 EXOC3L4 ZNF579 SLC5A11 F2RL2 B3GALNT1 C16orf86 SLC16A11 GOLGA7B WNT16 DPPA4 CLEC20A CLEC7A NEXMIF TP53TG3D RPS6KL1 ZNF630 TSACC LRP6 STMND1 CCNE2 SDSL CCDC102A MCM10 EFNA2 MCEMP1 TSPAN5 EPHB2 ITLN1 ZNF517 ANKRD6 FRMD4A TOGARAM2 OTUD1 SS18L1 CFAP206 ABR ZNF225 LILRA5 HAS3 PNPLA3 ICOS CARMIL3 NECAB3 DRGX CELSR2 KCNH8 CXCL13 FAAH2 ENPP3 USP45 BTK CDNF DOK2 ZFYVE9 INAFM1 ZNF578 BAMBI MMP19 B3GNT4 MAOA REXO1 AQP1 FLT3LG PDLIM7 RPH3AL ADGRA2 NPAS2 AK5 PNMA3 SPART KRT36 TMEM52B CLDN1 PRKAR2A PRMT5 COLEC12 DENND5B AURKB MAGI2 RTN4RL2 KCNQ4 MICU3 ARHGEF25 DAAM2 WNT2B CCDC163 LYG1 LANCL1 ZNF566 SERPINB2 PLSCR2 GSTM1 FAM151B LIM2 CEP85 HID1 LETM2 ZSWIM3 GFRA2 RIPK4 STEAP4 GZF1 TIGD6 SEZ6L ZDHHC11B HTR1F CLBA1 TSPAN9 MACROD1 RASGEF1A NACC2 LMNTD2 HHEX SPATA45 TACR2 CDPF1 TCEANC2 ALDH2 ZC3HAV1L LBHD1 RBP7 DCHS1 GOLGA6L10 BRSK2 MYOZ3 SLC10A5 REELD1 ADAM23 SMARCA1 SPMIP8 TP53AIP1 HDX SPMIP1 PLS1 DNAAF19 IQCC CKAP2L ANKRD31 XK LINGO3 CCR10 PLPP2 RANGAP1 ULBP2 SEZ6 GNAO1 CHTF8 ARL13B UBTD1 KLKB1 OR14J1 C5AR1 APOE TMOD2 TMEM44 ERMAP AGBL5 NBPF20 RBP1 CACNA1C GRTP1 FOXP3 WDR31 TMEM86A S1PR3 TNFAIP6 LIMD1 ZNRF3 SRD5A3 ANKRD45 ABCA3 ZNF91 RABL2A MAP2K5 SRGAP1 RASA4B CYYR1 STEAP1B MYOCOS NPTX2 ZNF597 WDR89 GCA IL21 SOAT2 MYOM2 PPP1R13L ARL14EPL NAPB FAAP24 ST7 ATP1A2 TEKT2 DPEP3 CX3CL1 ANKS1B PKIG TDRD9 SPARC SFN BIK MYC KANK4 FXYD7 EXD3 PWWP2B CDKN3 DOLK NDST1 LRTM3 PTPRB MIPOL1 CCT6A SCX RCAN2 TBC1D8B CD70 CNDP1 UAP1L1 ZSCAN18 HECTD2 STAB1 ZFHX3 BNIPL TRIM9 ZNF85 POLE2 CEL DNAJC28 PWWP2A MAMSTR C4orf50 VENTX ATP13A4 KCNA2 OTOP2 SYP BCO2 CRLF2 TMEM60 C1QC VDAC1 BIRC7 ZC3HC1 MAGIX PROCR BICDL2 ZNF565 VAMP8 B4GALT2 ADRA1B GNA11 CAV1 PRX SLC26A2 SPATC1L C10orf88 MORC1 CPA4 SPIN4 ZNF80 TNKS OPN3 ABCB5 GPAT2 FBXO27 RBM43 VWC2L ASRGL1 CELSR3 HLA-G ADGRE3 ATP6V1G2 MSH5 CYSLTR1 IGSF11 IL24 GTF2F1 KCNK7 SDCBP2 TPM4 SH3PXD2A KIAA0753 FLYWCH1 PNMA8C RAD54L ATP8B1 GP5 NEIL1 CFAP74 GLTPD2 ERCC8 PFN2 TTC38 CDC25C SUSD3 ESRP2 GAD1 ZBED4 FLCN DNAAF4 TRIB3 ST8SIA1 IGSF1 LTB4R2 PXDN FFAR1 TMTC2 ZNF140 PODXL ZNF710 CHRM3 ARSI SLC30A2 NDOR1 GJC2 NR1I2 EHHADH ESCO2 LANCL3 TMEM163 APOBEC3H ITGA1 IFT56 ABCA1 RNLS CYP2W1 SYT4 DUOX1 KLC4 ARFIP1 ART3 TOP2A SPATA31G1 GPR137C SMIM10 C1QTNF7 ALG10B XYLT2 ZNF639 IQSEC2 CCDC62 LPAR5 DBF4B PRKN HOXB3 SGCD ANKS4B ZNF449 DSCC1 STAR MAL ADRB1 TOR4A TLR1 HIPK1 DDC ENTPD5 SPDYE6 GPATCH2 MGARP IMMP2L HOXB7 PIP5KL1 GSTM3 VWDE MAFA DNALI1 IL1R1 ALOX12 OCLN NCKAP1 TUFT1 FIGNL2 SCNN1A ANKH SIAE ZBTB16 SYCE2 AIRE BMP8A COL26A1 ISM1 DOK3 ZKSCAN4 NLRP12 ZNF19 ALDH8A1 USP35 VIPAS39 SGCA CCNE1 COL27A1 ZNF483 LCTL FTSJ1 PEX1 FAM110D PLOD2 DTHD1 SNED1 NAB2 SPAG17 OLFML1 ARSB SPTLC3 FARSA PGBD1 UBE2E2 HPSE KSR2 TAF4 F3 BEND4 NGDN PCLAF MED20 SLC1A2 SYCE1 ABRACL GCSAM NME8 TSHZ2 VSTM4 CAPN3 LIMS3 GBA2 FBXO40 C11orf96 POLA2 MAP1B VEGFA C6orf163 RTP4 CEP55 SLC29A1 OR51E2 NRROS PAN2 TRIM61
